Gene lists read by software from the paper's tables and supplementary files (Rummagene). Names were converted to human gene symbols, whatever the organism studied; row order is not kept.

Genes (1466): AAK1, AASS, ABAT, ABCB11, ABCF1, ABCG8, ABI2, ABLIM2, ABR, ACER3, ACOT2, ACOX1, ACP3, ACSF3, ACSS1, ACTN4, ACTR5, ACVR1, ACVR1B, ADAM12, ADAMTS13, ADAMTS17, ADAMTS18, ADAMTS2, ADAMTS4, ADAMTS5, ADAP1, ADCY2, ADCY9, ADD1, ADD2, ADGRA2, ADGRD1, ADGRG2, ADGRG3, ADI1, ADM2, ADRA1B, ADRB1, AFF2, AFF3, AGAP1, AGO3, AGPAT4, AHRR, AIFM2, AJAP1, AKAP6, AKR1C2, AKR7A2, ALG12, ALKBH1, AMACR, AMER2, AMMECR1, AMOTL1, AMPH, AMZ1, ANGPTL4, ANKH, ANKLE2, ANKMY1, ANKRD22, ANKRD33B, ANKRD45, ANKRD49, ANKRD63, ANKS4B, AOPEP, AP1S2, AP2A2, AP3D1, AP5Z1, APAF1, APBA1, APH1B, APLF, APLN, APLP2, APMAP, APOC3, AREL1, ARHGAP24, ARHGEF2, ARHGEF28, ARHGEF37, ARHGEF6, ARID1B, ARID5B, ARIH1, ARL10, ARMC10, ARVCF, ASB1, ASB6, ASH2L, ASPA, ASPNAT, ASS1, ASTN2, ATOH8, ATP11A, ATP1B3, ATP2B4, ATP5ME, ATP6V1D, AXIN1, B3GALT5, B3GNT2, BACH2, BAHD1, BANP, BAZ2B, BBC3, BCAP31, BCKDK, BCL2L1, BCL2L12, BCL2L13, BCL2L15, BCL9L, BDKRB2, BDP1, BEAN1, BET1L, BHMT2, BICD2, BLTP3B, BMP6, BNIP3, BPHL, BRD9, BROX, BSDC1, BSPRY, BTBD18, BTBD9, BTN2A1, BTN3A1, BTRC, C11orf24, C11orf52, C14orf119, C1QTNF2, C1orf115, C20orf144, C22orf39, C2CD4C, C2orf69, C3, C3orf18, C3orf70, C3orf80, C6orf132, C8orf82, CA12, CACFD1, CACNA1A, CACNA2D4, CACNB2, CACNG1, CACNG4, CACNG8, CACUL1, CACYBP, CALCOCO2, CALN1, CAMK2B, CAMKK2, CAMSAP1, CANX, CAPN7, CARD11, CARHSP1, CARNS1, CASKIN2, CASP9, CASTOR2, CAVIN1, CBS, CCDC160, CCDC198, CCDC25, CCDC3, CCDC32, CCDC40, CCDC59, CCDC85C, CCN2, CCNF, CCNQ, CCPG1, CCR7, CCT5, CCZ1B, CD1D, CD200R1, CD244, CD27, CD276, CD28, CD2BP2, CD7, CD72, CD84, CDC27, CDC42BPA, CDC42EP2, CDCA4, CDCA7L, CDH11, CDH4, CDHR1, CDK13, CDK6, CDKL1, CDON, CDS2, CENPF, CENPH, CENPI, CENPM, CENPO, CEP43, CEP85L, CERS4, CFAP410, CFAP68, CFHR2, CHD2, CHD6, CHID1, CHIT1, CHL1, CHMP1B, CHN2, CHRND, CHST15, CIITA, CILP, CIRBP, CKLF-CMTM1, CLASP1, CLCN4, CLCN6, CLEC17A, CLEC1B, CLEC2D, CLIP4, CLK3, CLMN, CLN8, CLSTN2, CLUH, CLXN, CMSS1, CMTM1, CMTM3, CNGB1, CNNM2, CNNM3, COA5, COG5, COL11A1, COL12A1, COL23A1, COL24A1, COL7A1, COL8A1, COL9A3, COX19, CPSF6, CRB1, CRB2, CRIPTO3, CRISPLD2, CRLF1, CRLF3, CRPPA, CRTAC1, CRTC3, CSNK1D, CSNK1G1, CST3, CSTB, CTBP2, CTCF, CTDNEP1, CTDSPL2, CTNNA1, CTNS, CXCL9, CXCR5, CYB561D1, CYP2A7, CYP2C19, CYP2J2, CYRIA, CYTH3, DAZAP1, DCAF5, DCLK3, DCP1A, DCPH1, DDB1, DDIT4, DDX11, DDX51, DEGS2, DENND3, DFFA, DFFB, DGKH, DGKQ, DHX37, DICER1, DIP2A, DIRAS1, DIS3, DMAC2L, DMRTA1, DNAAF10, DNAAF3, DNAAF8, DNAJC18, DNAJC5, DNAL1, DNASE1L2, DNLZ, DOLPP1, DOT1L, DPEP3, DPP3, DPYSL3, DRC4, DSN1, DTNA, DTNB, DUSP22, DUSP3, DUSP4, DUSP9, DVL3, DYRK1A, DYRK2, EAF1, ECE1, EDARADD, EDEM1, EFCAB6, EFHC2, EFR3B, EGR3, EHD3, EHMT1, ELAVL3, ELFN1, ELMO2, ELOF1, ELP2, ELP6, EMCN, ENAH, ENPP5, EP400, EPDR1, EPN2, EPN3, EPS8, ERC1, ERCC8, ERLIN2, ERMAP, ERN1, ERP27, ESRP2, ESYT2, ETFDH, ETS2, EVPLL, EXOC2, EXOC3, EXOSC2, EYA1, EYA2, F7, FAABTP, FAM149A, FAM163A, FAM171A1, FAM174B, FAM181B, FAM47E, FAM50A, FAM89A, FAM9B, FBL, FBXL12, FBXL16, FBXL18, FBXO31, FBXO36, FBXO41, FECH, FEV, FEZF1, FFAR1, FGF1, FGF12, FGF18, FIBIN, FIG4, FLII, FLRT2, FLT3, FN3KRP, FNBP1L, FOSL2, FOXK1, FOXK2, FOXL1, FOXN3, FOXRED2, FRMD1, FRMD6, FRMPD4, FRZB, FSD1L, FTL, FTO, FURIN, FYN, FYTTD1, FZR1, G0S2, GABRB1, GABRG3, GAD2, GAK, GALNT10, GALNT6, GALNT8, GARRE1, GAS7, GASK1A, GASK1B, GATA6, GET4, GFPT1, GFRA2, GHSR, GID8, GIGYF1, GIMAP1, GJA5, GJD3, GLE1, GLRA2, GLRX3, GLT1D1, GLTP, GM2A, GNA14, GNG13, GNG7, GOLGA2, GOLM1, GOLPH3L, GPBP1, GPIHBP1, GPN1, GPR173, GPR183, GPR20, GPR34, GPR37L1, GPR68, GPR78, GPR85, GPRASP3, GPRIN1, GPT2, GRIK3, GRIN2B, GRK5, GRK6, GRM1, GSDMA, GSTK1, GTF2IRD1, GYG2, H2AC12, H3C3, H6PD, HAGHL, HAND1, HAP1, HARS1, HAUS3, HCN1, HCN4, HDAC9, HEATR6, HECA, HECTD3, HECTD4, HECW1, HEG1, HELZ, HEMK1, HES2, HES4, HEXA, HEY2, HEYL, HHIPL1, HIC2, HIPK2, HJV, HLA-A, HLA-DOB, HM13, HMGCR, HMX2, HNRNPH2, HOATZ, HOPX, HOXB9, HOXD10, HPCAL4, HRH3, HS3ST3B1, HS6ST1, HS6ST3, HSD17B12, HSPA12A, HSPA13, HSPE1-MOB4, HTRA3, IBA57, ICA1L, ICOSLG, IDH3A, IER5L, IFI44L, IFITM1, IFITM3, IFNLR1, IFT22, IFT54, IGF2R, IGFBP1, IGFBP4, IGSF6, IKBKB, IKBKG, IKZF4, IL16, IL17RA, IL17RE, IL20RA, IL21R, ILF3, ILRUN, INF2, ING5, INHBB, INKA2, INO80D, INSR, IP6K1, IPO9, IQGAP1, IRAK3, IRF2BP2, IRGQ, IRS1, ITGA11, ITGA3, ITGAM, ITGB3, ITSN1, JAKMIP3, JAM3, JDP2, JMJD4, KANK4, KAT7, KATNAL1, KAZN, KCMF1, KCNC4, KCNE1, KCNH1, KCNH8, KCNJ6, KCNK1, KCNK10, KCNK12, KCNK3, KCNK5, KCNQ1, KCTD15, KCTD2, KDELR2, KDM2A, KDM3B, KDM4A, KHNYN, KIAA0513, KIAA0586, KIAA0930, KIAA1614, KIF1A, KIF21B, KIF3A, KIFC2, KITLG, KLF12, KLF16, KLF8, KLHDC8A, KLHL11, KLHL22, KLHL24, KLHL26, KLHL27, KLHL36, KLRC4, KREMEN1, KSR2, L3MBTL2, LAD1, LAMC3, LANCL3, LASP1, LDLR, LDLRAP1, LETMD1, LGI3, LIFR, LIMD1, LIPG, LIPH, LLPH, LMAN2, LMAN2L, LMBR1, LMO7, LMTK2, LMX1B, LONP2, LRATD2, LRCH3, LRCH4, LRG1, LRP4, LRPAP1, LRRC14, LRRC15, LRRC20, LRRC27, LRRC34, LRRC47, LTBP3, LTF, LTO1, LY6E, LYRM2, LYRM4, LYST, LYVE1, MACO1, MAD2L1, MAG, MALL, MAMDC4, MAP3K9, MAPK1, MAPK11, MAPK4, MAPKBP1, MAPRE2, MARCHF1, MARCHF9, MATN1, MATN4, MCF2L, MCM5, MCTS1, MCU, MED29, MED9, MEF2A, MEF2B, MEFV, MEIS2, MELK, METRN, METTL16, MFAP5, MFN2, MGAT4A, MIB1, MICAL3, MIER2, MIGA1, MINK1, MIPOL1, MKLN1, MLLT1, MLLT6, MOB4, MOSPD1, MOSPD2, MPIG6B, MPP2, MPRIP, MPV17L, MRM1, MRPL12, MRPL13, MRPL36, MRPS10, MRPS23, MRTFB, MSH2, MT1A, MT3, MTAP, MTCH1, MTMR3, MTMR9, MTO1, MTSS2, MTX3, MUC20, MUL1, MXRA7, MYH9, MYLK4, MYO1F, NAA10, NAA35, NAA40, NAALAD2, NABP1, NACC1, NACC2, NADK, NALF2, NANP, NARS1, NBEAL1, NBPF1, NBPF10, NBPF14, NBPF20, NCAPD3, NCKAP1, NCOR1, NDNF, NDST3, NDUFA7, NDUFC2-KCTD14, NDUFS1, NDUFS6, NEGR1, NENF, NFATC2, NFATC3, NFATC4, NFIA, NICN1, NIPA1, NIPAL1, NISCH, NKAIN2, NKAP, NKD1, NKRF, NLE1, NLGN1, NLGN4X, NLK, NLRC3, NLRC5, NLRP9, NME9, NMNAT1, NMNAT2, NMT1, NOCT, NOD2, NOL11, NOP9, NOX5, NPFFR2, NPLOC4, NPPC, NPSR1, NPTXR, NQO2, NR4A3, NRG2, NRIP3, NRXN2, NRXN3, NSD2, NSUN3, NT5C1A, NTPCR, NTSR2, NUDT16, NUDT5, NUP155, NUP37, NUP50, NUP85, NUS1, NXF2, NXF2B, OCIAD2, ODF2L, ODR4, OFD1, OLA1, OLFML2B, OLIG2, OLR1, OPCML, OR5P2, OSBPL10, OSBPL3, OSBPL8, OSTM1, OTOG, OXLD1, P2RX2, P2RX6, P2RY2, P3H2, P4HA2, PABIR1, PACS1, PACSIN2, PANX2, PAPPA, PARD3B, PARD6G, PARVA, PARVG, PCARE, PCDHB11, PCDHB16, PCGF5, PCM1, PCYT1A, PCYT2, PDAP1, PDCD5, PDGFA, PDLIM7, PDPK1, PDYN, PDZD4, PDZD8, PELI2, PELP1, PERP, PFKFB3, PFKFB4, PGAM5, PGBD1, PHACTR4, PHF13, PHF19, PHF20, PHF20L1, PHF8, PHLPP2, PI4KA, PIGU, PIK3AP1, PIP5K1C, PIRT, PITPNA, PITPNM3, PKIA, PKN2, PKNOX1, PLA2G2C, PLAU, PLB1, PLCE1, PLEKHA8, PLEKHG4B, PLEKHM3, PLG, PLIN1, PLIN4, PLXNA4, PLXNB1, PMPCA, PNMA6A, PNN, POFUT1, POLDIP2, POLE, POLM, POLQ, POLR1A, POLR3A, POLR3G, POLR3H, POM121C, POU2F1, POU3F3, POU6F1, PPARA, PPDPF, PPFIBP2, PPID, PPIG, PPM1E, PPM1F, PPP1R16B, PPP1R26, PPP1R27, PPP1R3G, PPP2R5C, PPP6C, PRDM15, PRDM16, PRDX2, PRELP, PRG2, PRKCA, PRKCE, PRKX, PRMT7, PRND, PROK1, PRR13, PRR15L, PRR18, PRR23E, PRSS23, PRUNE2, PSD4, PSG9, PSMA4, PSMD1, PSMG3, PSMG4, PSRC1, PTBP1, PTCHD1, PTDSS2, PTGFRN, PTS, PWWP2B, PXMP4, QDPR, QNG1, QRICH2, QTGAL, RAB13, RAB22A, RAB29, RAB36, RAB39B, RAB3B, RAB6B, RABIF, RAC1, RAD50, RAD51, RAD51B, RAD51D, RALY, RAPGEF4, RAPGEF5, RARS2, RASGEF1A, RASL10A, RBBP4, RBFA, RBL1, RBM33, RBM38, RBMX, RBP4, RCAN2, RCAN3, RCN1, RCSD1, RCVRN, RD3, REEP1, REEP2, RESF1, RETSAT, RFNG, RGMA, RGPD1, RGPD2, RGS12, RHPN1, RIC8B, RIMKLA, RIPPLY3, RLIM, RNASEH2C, RNF11, RNF115, RNF150, RNF181, RNF207, RNF216, RNF217, RNF222, RNF34, RNF4, RNMT, ROMO1, RPH3AL, RPL12, RPL18A, RPL36A-HNRNPH2, RPL37, RPL38, RPL7L1, RPRD1A, RPS27L, RPS9, RRAGC, RRM2, RRP36, RSAD2, RSPH10B, RSPH10B2, RTBDN, RTEL1, RTF1, RTL8C, RWDD1, RXFP1, S1PR1, S1PR3, SACK1F, SAMD10, SAMD14, SAMD4A, SAP18, SAR1B, SARDH, SCAMP5, SCARF1, SCG5, SCMH1, SCN4A, SCRN1, SDAD1, SDCBP, SDHAF2, SEL1L, SELENOI, SELENOP, SEMA3D, SEMA4D, SEMA5A, SENP1, SENP2, SENP7, SEPHS1, SEPTIN11, SEPTIN9, SERHL2, SERINC5, SERPINA4, SERPINA7, SERPINE1, SESN3, SETBP1, SETD5, SF3A1, SF3B3, SF3B5, SFMBT2, SGCD, SGCG, SGSM2, SGTB, SH3BP2, SH3BP5, SH3D19, SH3RF2, SHANK2, SHANK3, SHE, SHISAL1, SHPK, SHTN1, SIGLEC9, SIM2, SIPA1L3, SIX6, SKIL, SLC12A3, SLC13A2, SLC15A5, SLC16A3, SLC17A6, SLC19A1, SLC19A3, SLC1A5, SLC22A11, SLC22A3, SLC23A1, SLC24A3, SLC24A4, SLC25A1, SLC25A15, SLC25A28, SLC25A33, SLC25A46, SLC2A4RG, SLC30A4, SLC34A1, SLC35A1, SLC35A2, SLC35D1, SLC35D4, SLC35E3, SLC35F1, SLC35F4, SLC35H1, SLC36A1, SLC39A11, SLC39A9, SLC40A1, SLC44A2, SLC52A3, SLC5A5, SLC6A19, SLC6A6, SLC7A1, SLC7A2, SLC8A1, SLFN12L, SLFN5, SLITRK1, SLMAP, SLX9, SMAD2, SMARCAD1, SMARCC1, SMC5, SMCR8, SMIM1, SMIM10, SMIM21, SMU1, SNAP29, SNAPC3, SNAPC5, SNN, SNPH, SNRNP48, SNX1, SOD2, SORBS1, SOX12, SOX13, SP110, SP4, SP8, SPATA13, SPATS2, SPG7, SPIB, SPIRE1, SPPL2A, SPRED1, SPRING1, SPTLC2, SRCIN1, SREK1, SRGAP2, SRMS, SRPX2, SRRM4, SSPN, SSTR2, ST6GAL1, ST8SIA3, STARD5, STAT3, STC2, STIMATE, STK10, STK17B, STK40, STMN3, STPG1, STRADA, STRN, STUM, STX1B, STX4, STX6, STX7, STXBP5, SULT4A1, SUMO2, SUN1, SUPT7L, SURF4, SURF6, SUSD1, SUV39H2, SYAP1, SYNE2, SYNRG, SYS1, SYT12, SYT9, SYTL3, SYTL4, SZRD1, SZT2, TACC1, TAF8, TALDO1, TARS3, TAS1R3, TAS2R4, TBC1D10B, TBC1D10C, TBC1D16, TBCD, TCHP, TCIRG1, TCTN1, TECPR2, TECTA, TEDC2, TEF, TENT5C, TFAM, TGOLN2, THAP6, THAP8, THEMIS2, THRSP, TIGAR, TIGD2, TIMM22, TKFC, TLE3, TMCC2, TMED1, TMEM11, TMEM119, TMEM121B, TMEM131L, TMEM141, TMEM154, TMEM178B, TMEM184A, TMEM216, TMEM236, TMEM248, TMEM25, TMEM43, TMEM51, TMEM65, TMEM67, TMEM92, TNFRSF10A, TNFRSF10B, TNFSF18, TNPO1, TNPO3, TNRC18, TNRC6B, TOGARAM1, TOGARAM2, TOR1A, TOR1AIP1, TOR1AIP2, TOR1B, TOR4A, TP53RK, TPBG, TPCN2, TPGS1, TPMT, TPP2, TPPP, TPPP3, TRAF1, TRAF3, TRAPPC10, TREM2, TRIB1, TRIM65, TRIM67, TRIOBP, TRMT9B, TRPS1, TRPV1, TRPV2, TRUB2, TSLP, TSN, TSNARE1, TSPAN9, TSPYL1, TTC14, TTC19, TTPAL, TUB, TULP4, TVP23A, TXK, TXNL4A, TYRO3, TYW2, U2SURP, UBE2D3, UBE2QL1, UBE3A, UBFD1, UBL4A, UBXN2A, UBXN7, UCKL1, UEVLD, UFSP2, ULK2, UNC13A, UNC5A, UNC5B, UQCC6, UQCR11, URM1, UROS, USF3, USH1G, USP22, USP49, USP6NL, USP7, UTP25, UVRAG, VANGL2, VDAC2, VEGFC, VMA22, VOPP1, VSIG1, VTA1, VTCN1, VWA1, VWDE, WBP1L, WDFY4, WDR13, WDR37, WDR53, WDR91, WNK2, WNT7A, WSCD1, WTIP, XKR4, XPNPEP2, XPNPEP3, XPO4, XPO6, XRCC3, XTBD1, XYLT1, YPEL2, YTHDC2, YTHDF1, ZBTB25, ZBTB37, ZBTB46, ZC3H12A, ZC3H12B, ZC3H12C, ZC3H13, ZC3H6, ZC3H7B, ZDHHC13, ZDHHC18, ZDHHC3, ZDHHC9, ZEB2, ZFAND3, ZFHX2, ZFP41, ZFP69B, ZKSCAN1, ZMIZ2, ZMYM5, ZMYND19, ZNF124, ZNF141, ZNF185, ZNF226, ZNF234, ZNF251, ZNF275, ZNF286A, ZNF30, ZNF324, ZNF331, ZNF347, ZNF35, ZNF354A, ZNF394, ZNF431, ZNF445, ZNF462, ZNF469, ZNF471, ZNF483, ZNF500, ZNF507, ZNF514, ZNF581, ZNF587, ZNF596, ZNF613, ZNF618, ZNF623, ZNF626, ZNF646, ZNF670, ZNF672, ZNF678, ZNF708, ZNF710, ZNF716, ZNF736, ZNF738, ZNF746, ZNF747, ZNF749, ZNF761, ZNF765, ZNF770, ZNF774, ZNF791, ZNF804B, ZNF805, ZNF81, ZNF813, ZNF827, ZNF841, ZNFX1, ZRANB3
Column: 12967_2024_5876_MOESM7_ESM.xlsx-hsa-miR-6767-3p-Unnamed_4

Genes (89): AGAP1, ANKH, ANKLE2, APLF, APLP2, APMAP, ASPNAT, BRD9, CAMKK2, CASKIN2, CCDC40, CHD2, CNNM2, COL11A1, COL7A1, CRLF3, CYRIA, DMRTA1, DVL3, DYRK2, EDEM1, EPDR1, EXOC2, F7, FAM47E, FBXL16, FEZF1, FGF12, GABRG3, GAD2, GATA6, GJA5, GLRA2, GNG13, GRM1, HDAC9, HECA, HEY2, HNRNPH2, HOXD10, IL20RA, IRF2BP2, KATNAL1, KLHL24, MEF2A, MEIS2, MINK1, NBPF1, NBPF20, OFD1, OPCML, OSBPL3, PABIR1, PARD6G, PERP, PFKFB4, PHF20, PHF8, PHLPP2, PNN, POM121C, PPP2R5C, PWWP2B, RCAN2, RGMA, RPL36A-HNRNPH2, SCG5, SDCBP, SERPINA7, SESN3, SH3BP2, SIM2, SLC35D1, SLC35F4, SLC6A19, SMIM10, SPRED1, TMEM25, TMEM51, TMEM92, TNFSF18, TNRC18, TOR1AIP1, UQCC6, URM1, UROS, ZC3H12B, ZC3H12C, ZMYM5
Column: 12967_2024_5876_MOESM7_ESM.xlsx-hsa-miR-6767-3p-Unnamed_7

Genes (1969): AAK1, AASS, ABCA10, ABCA5, ABCB4, ABCC4, ABCD2, ABCE1, ABHD10, ABHD13, ABI1, ABI3BP, ABITRAM, ABLIM1, ABRAXAS1, ABRAXAS2, ACADM, ACADSB, ACAP2, ACAT1, ACER3, ACKR4, ACOT13, ACP1, ACSL4, ACSM3, ACTL6A, ACTR10, ACTR2, ACTR3, ACTR6, ACVR2A, ACYP1, ADAM10, ADAM22, ADAM28, ADAMTS6, ADAT2, ADD3, ADPRM, ADTRP, AFTPH, AGL, AGPS, AGTPBP1, AIDA, AK6, AK9, AKAP11, AKAP9, AKT3, ALG10B, ALG13, ALG14, ALG6, ALG8, ALMS1, AMN1, AMOT, AMY2B, ANGEL2, ANGPTL1, ANKRD17, ANKRD28, ANKRD36C, ANKRD44, ANKRD50, ANP32E, ANXA1, AP1G1, AP1S2, AP3B1, AP3M1, AP5M1, APBB2, API5, APIP, APOO, APOOL, APPL1, AQR, ARAP2, ARCN1, ARF4, ARHGAP11A, ARHGAP12, ARHGAP15, ARHGAP5, ARHGEF33, ARHGEF6, ARID2, ARIH1, ARL1, ARL14EP, ARL4A, ARL5A, ARL6, ARMC1, ARMCX5-GPRASP2, ARMH2, ARPC3, ARPC5, ARPP19, ARRDC3, ASAH1, ASAH2, ASAH2B, ASAP1, ASCC3, ASF1A, ASNSD1, ASPH, ASXL2, ATAD1, ATAD2, ATF6, ATF7IP, ATF7IP2, ATG4C, ATG5, ATL3, ATM, ATP11B, ATP13A4, ATP1B1, ATP5PB, ATP6V1A, ATP6V1B2, ATP6V1C1, ATP6V1D, ATP7A, ATPSCKMT, ATR, ATRX, ATXN3, AURKA, AZIN1, B2M, B3GALT2, B3GAT2, B4GALT6, BACH1, BAG5, BANK1, BAZ2B, BBX, BCAT1, BCL2A1, BCLAF1, BCLAF3, BDH2, BEND4, BIRC2, BIRC3, BIRC6, BLM, BLNK, BLOC1S2, BLOC1S5, BLOC1S6, BLTP1, BMI1, BMP2K, BNIP2, BNIP3L, BOD1L1, BOLA3, BORA, BPGM, BPTF, BRAF, BRCA2, BRIP1, BRIX1, BRWD1, BRWD3, BTBD10, BTF3, BTF3L4, BTLA, BZW1, C11orf58, C11orf65, C18orf21, C1GALT1, C1orf162, C21orf91, C3orf38, C3orf49, C3orf52, C4orf33, C5orf15, C5orf22, C5orf58, C5orf63, C6orf62, C8orf44-SGK3, C9orf72, C9orf78, CA13, CACNA2D3, CALB1, CALCRL, CALM1, CALM2, CALU, CAMK4, CAMTA1, CAP1, CAPZA1, CAPZA2, CARMIL1, CASP1, CASP8AP2, CATSPERT, CBL, CBR4, CBX5, CC2D2B, CCDC121, CCDC125, CCDC14, CCDC144A, CCDC186, CCDC25, CCDC39, CCDC66, CCDC7, CCDC82, CCNB2, CCNC, CCNH, CCNT1, CCNT2, CCP110, CCR6, CCSER1, CCSER2, CCT8, CCZ1, CCZ1B, CD2, CD226, CD24, CD28, CD3G, CD47, CD53, CD55, CD69, CD84, CD86, CD96, CDC16, CDC23, CDC27, CDC40, CDC42, CDC42BPA, CDC42SE2, CDC50A, CDC5L, CDC7, CDC73, CDK19, CDK7, CDKAL1, CEBPG, CEBPZOS, CENPC, CENPH, CENPI, CENPK, CEP126, CEP135, CEP152, CEP162, CEP20, CEP44, CEP70, CEP76, CEP83, CEP95, CEP97, CEPT1, CERKL, CETN3, CFAP210, CFAP298, CFAP418, CFAP44, CFAP97, CFL2, CGGBP1, CGRRF1, CHAC2, CHD9, CHEK2, CHIC1, CHM, CHORDC1, CHUK, CISD1, CKAP2, CLCC1, CLCN3, CLEC12A, CLEC12B, CLEC1B, CLEC2B, CLEC2D, CLEC4D, CLEC5A, CLEC6A, CLEC7A, CLIC2, CLIC4, CLINT1, CLIP4, CLK4, CLOCK, CLTC, CMC4, CMPK1, CMTM6, CMTR2, CNEP1R1, CNIH1, CNOT1, CNOT4, CNOT6, CNOT6L, CNOT7, CNTD1, CNTNAP2, COA5, COBLL1, COG5, COG6, COMMD8, COPB1, COPB2, COPS2, COPS4, COPS8, COQ10B, COX20, COX7C, COXFA4, CP, CPAP, CPED1, CPLANE1, CPNE3, CPSF6, CR2, CRBN, CREB1, CREB5, CREBRF, CRIPT, CRLF3, CROT, CRYBA1, CRYBG3, CRYZL1, CSDE1, CSGALNACT2, CSNK1G1, CSNK2A1, CSNK2A3, CSPP1, CSTA, CSTF3, CTDSPL2, CTH, CTSC, CTSO, CTSS, CUL1, CUL4B, CWC15, CWC22, CWC27, CWF19L2, CXCL8, CYB5R4, CYBB, CYCS, CYP20A1, CYP3A5, CYRIA, CYSLTR1, CYSLTR2, DAAM1, DARS1, DBT, DCAF12, DCAF6, DCLRE1A, DCP2, DCUN1D1, DCUN1D4, DDHD2, DDI2, DDX1, DDX10, DDX17, DDX18, DDX21, DDX3X, DDX42, DDX46, DDX5, DDX52, DDX6, DDX60L, DECR1, DENND4A, DENND4C, DENR, DERL2, DHX36, DHX40, DHX57, DHX9, DIABLO, DICER1, DIPK1A, DIS3, DLD, DMXL2, DNA2, DNAJA2, DNAJB14, DNAJB4, DNAJB7, DNAJB9, DNAJC10, DNAJC13, DNAJC15, DNAJC27, DNAJC3, DNTTIP2, DOCK11, DOCK7, DPH6, DPP8, DPY19L4, DPYD, DRC9, DSC1, DST, DSTN, DTD2, DTWD2, DUSP19, DYNC1I2, DYNC2H1, DYNLT3, DYRK2, EAF2, ECT2, EDRF1, EEA1, EEF1AKMT1, EEF1AKMT2, EEF1B2, EEF1E1, EFCAB10, EFCAB13, EFCAB7, EFNA5, EHBP1, EHHADH, EIF1, EIF1AX, EIF1B, EIF2A, EIF2AK1, EIF2AK2, EIF2S1, EIF2S2, EIF2S3, EIF2S3B, EIF3E, EIF3H, EIF3J, EIF4A2, EIF4E, EIF4E3, EIF4EBP2, EIF5B, ELF1, ELK4, ELL2, ELOVL4, ELOVL5, ELOVL7, ELP2, ELP4, EMC2, EME1, EML6, EMSY, ENAH, ENKUR, ENPP4, ENPP5, ENTPD1, ENY2, EPB41, EPB41L2, EPC2, EPS15, ERBIN, ERCC6L, ERCC8, ERGIC2, ERI1, ERI2, ERMN, ERO1A, ERP44, ESCO1, ESF1, ETF1, ETFRF1, EVI2A, EVI2B, EXOC5, EXOC6B, EXOSC8, EXOSC9, FABP5, FAM111B, FAM114A2, FAM133B, FAM151B, FAM168A, FAM177B, FAM227B, FAM3C, FAM91A1, FANCB, FANCL, FAR1, FASTKD1, FASTKD2, FASTKD3, FASTKD5, FBXL13, FBXL4, FBXL5, FBXO25, FBXO30, FBXO4, FBXO48, FBXO7, FBXO8, FCRL1, FDXACB1, FEM1C, FER, FERRY3, FGD6, FGL2, FIGNL1, FILIP1, FIRRM, FKBP3, FMO5, FMR1, FNDC3A, FOXJ3, FOXN2, FPGT, FRA10AC1, FRG1, FRMD4B, FRRS1, FRS2, FRYL, FSBP, FSD1L, FSD2, FSIP2, FUBP1, FXR1, FYB1, FYTTD1, FZD3, FZD6, G2E3, G3BP1, GABPA, GALNT1, GAPT, GAREM1, GCC2, GCNT4, GCOM1, GCSAM, GCSH, GDAP2, GDI2, GEMIN2, GEN1, GFM1, GFPT1, GIMAP4, GIN1, GK5, GLCE, GLIPR1, GLMN, GLO1, GLS, GLT8D1, GLYATL1B, GMFB, GNAI3, GNB4, GNL3, GNPAT, GNPDA2, GNPNAT1, GNPTAB, GNRHR, GOLGA4, GOLGA5, GOLGA7, GOLPH3L, GOLT1B, GORAB, GPAM, GPATCH11, GPATCH2, GPBP1, GPCPD1, GPHRA, GPM6B, GPR15, GPR171, GPR174, GPR18, GPR180, GPR183, GPR22, GPR34, GPR52, GPR82, GRAMD1C, GRIP1, GRPEL2, GSAP, GSK3B, GTF2A1, GTF2A2, GTF2H2, GTF2H5, GTPBP10, GYPA, GYPB, GYPE, H3-5, HACD2, HACD4, HAT1, HAUS1, HAVCR1, HBP1, HDAC2, HDAC8, HEATR1, HEATR5A, HEATR5B, HELZ, HERC4, HGF, HIBCH, HIPK1, HIVEP2, HMGCR, HMGCS1, HMGN3, HNMT, HNRNPA2B1, HNRNPA3, HNRNPC, HNRNPDL, HNRNPH2, HNRNPH3, HNRNPK, HNRNPR, HOOK3, HPF1, HPGD, HPRT1, HRH4, HSD17B11, HSD17B12, HSD17B4, HSDL1, HSDL2, HSF2, HSF5, HSP90AA1, HSP90B1, HSPA13, HSPA14, HSPA9, HSPE1, HUS1, HYCC1, HYCC2, IBTK, ICA1L, IDH3A, IER3IP1, IFI16, IFI44L, IFITM1, IFNK, IFT25, IFT74, IFT80, IFT88, IGF2BP3, IKZF2, IKZF3, IKZF5, IL13RA1, IL6ST, IL7R, IMMP1L, IMPA1, IMPACT, IMPG2, ING3, INO80D, INPP4B, INSIG2, INSL6, INTS13, INTS7, IPO11, IPO5, IPO7, IQCB1, IQGAP1, IRAG2, IRAK3, IREB2, ITCH, ITGA2, ITGB1, ITGB3BP, ITM2A, IVNS1ABP, JAM2, JAZF1, JCHAIN, JMJD1C, KANSL1L, KANTR, KAT6A, KBTBD3, KBTBD8, KCNAB1, KCNH8, KCNJ1, KCNMB3, KCTD20, KCTD3, KCTD4, KCTD9, KDELR3, KDM7A, KIAA0232, KIAA0586, KIAA1586, KIDINS220, KIF18A, KIF20B, KIF27, KIF2A, KIF3A, KIFAP3, KIT, KIZ, KLF12, KLF8, KLHDC1, KLHL23, KLHL24, KLHL28, KLHL5, KLRC1, KLRC2, KLRC4, KLRD1, KLRF1, KMO, KNL1, KNTC1, KPNA1, KPNA3, KPNA4, KPNA5, KRAS, KRCC1, KRR1, KRT10, KTN1, KYAT3, LACTB2, LAMP2, LAMTOR3, LAPTM4A, LARP4, LARP7, LARS1, LATS1, LBR, LCA5L, LCOR, LCORL, LDAH, LEO1, LEPR, LEPROT, LGALS8, LIAS, LIN7C, LINS1, LIPA, LIPN, LIX1, LMAN1, LMBRD1, LMLN, LMO7, LNPEP, LNPK, LNX1, LPAR6, LPGAT1, LRBA, LRIF1, LRPPRC, LRRC17, LRRC19, LRRC34, LRRC39, LRRC69, LRRC70, LRRC8B, LRRC8C, LRRK2, LRRN3, LSM14A, LSM5, LTA4H, LTN1, LTV1, LUC7L3, LY96, LYPLA1, LYPLAL1, LYRM2, LYSET, LYSMD3, LYST, LYZ, LZTFL1, MACC1, MACO1, MACROD2, MAGOH, MAGOHB, MAGT1, MAK16, MANEA, MAP1LC3B, MAP1LC3B2, MAP2K4, MAP2K6, MAP3K20, MAP9, MARCHF1, MARCHF7, MAT2A, MAT2B, MATR3, MBIP, MBNL1, MBNL2, MBNL3, MBOAT2, MBTD1, MCM6, MCTS1, ME1, MED13, MED21, MED23, MED31, MED4, MED6, MEF2A, MEF2C, MEIS1, METAP1, METAP2, METTL14, METTL15, MEX3A, MFAP3, MFSD1, MFSD8, MGA, MGAT4A, MGST1, MIER1, MIER3, MIGA1, MIS12, MIS18BP1, MITF, MKKS, MKLN1, MKRN3, MLH3, MME, MMP21, MMS22L, MNDA, MOB1A, MOB1B, MOB4, MOCS2, MORC3, MORF4L1, MORF4L2, MOSMO, MOSPD1, MOSPD2, MPHOSPH9, MPZL3, MRE11, MRPL1, MRPL13, MRPL19, MRPL22, MRPL39, MRPL42, MRPL47, MRPL48, MRPL50, MRPS10, MRPS18C, MRPS33, MRPS35, MRTFB, MS4A1, MS4A14, MS4A6A, MSH2, MSH3, MSMO1, MT-ATP6, MT-ATP8, MT-CO1, MT-CO2, MT-CO3, MT-CYB, MT-ND1, MT-ND2, MT-ND3, MT-ND4, MT-ND4L, MT-ND5, MT-ND6, MTBP, MTCH2, MTERF1, MTERF3, MTFR1, MTHFD2L, MTIF2, MTIF3, MTM1, MTMR2, MTMR7, MTREX, MTUS1, MTX3, MYCBP, MYEF2, MYL12A, MYNN, MYSM1, MZT1, N4BP2L2, NAA15, NAA25, NAA50, NAALAD2, NABP1, NACA, NAIP, NAMPT, NAP1L1, NAPB, NAT1, NBEA, NBEAL1, NBN, NCBP1, NCK1, NCOA3, NCOA4, NDC1, NDC80, NDFIP2, NDUFA12, NDUFA5, NDUFAF2, NDUFAF4, NDUFS4, NECAB1, NEDD1, NEDD4, NEIL3, NEK1, NEK5, NEMF, NEMP2, NEXN, NF1, NFIA, NFU1, NFYB, NIFK, NIPAL2, NIPBL, NIPSNAP3B, NKTR, NLK, NME7, NOC3L, NOL11, NOTCH2NLB, NPAT, NPIPA2, NPIPB9, NPM1, NR1D2, NR2C1, NRAS, NREP, NRG4, NRIP1, NSA2, NSMCE2, NSUN3, NT5C2, NT5C3A, NUCB2, NUCKS1, NUDCD2, NUDT21, NUFIP2, NUP107, NUP153, NUP155, NUP160, NUP35, NUP37, NUP42, NUP43, NUP54, NXT2, OARD1, OAT, OBI1, OCIAD2, OCRL, ODR4, OGA, OGFRL1, OGN, OLA1, OMD, OMG, OPA1, OR2A1, ORC3, ORC4, ORMDL1, OSBPL9, OSER1, OTUD3, OTULINL, OXNAD1, P2RY10, P2RY12, P2RY13, P2RY14, P4HA1, PABPC1, PAFAH1B1, PAICS, PAIP2, PAIP2B, PAK2, PALB2, PALM2AKAP2, PALS1, PALS2, PANK3, PAPOLA, PAPOLG, PAPPA, PAQR3, PARP11, PARP4, PARP8, PARPBP, PCBP2, PCDH9, PCGF5, PCM1, PCMTD1, PCMTD2, PCNP, PDCD10, PDCD4, PDCD6IP, PDE5A, PDE7B, PDIK1L, PDK1, PDS5B, PDSS1, PDZK1, PFN2, PGAP1, PGBD4, PGGT1B, PHC3, PHF10, PHF14, PHF3, PHF6, PHIP, PHKB, PHTF2, PIAS2, PICALM, PIGA, PIGB, PIGK, PIGN, PIK3C2A, PIK3C3, PIKFYVE, PIP4K2A, PITPNB, PIWIL4, PJA2, PKD2L2, PKIA, PKN2, PLA2G4A, PLAG1, PLEKHA1, PLN, PMPCB, PNISR, PNPLA4, PNPLA8, POC1B, POGLUT1, POGLUT3, POLD3, POLE2, POLK, POLR1F, POLR2B, POLR2K, POLR3F, POLR3G, POMP, POT1, PP2D1, PPHLN1, PPIG, PPIL3, PPIL4, PPIP5K2, PPM1B, PPP1CB, PPP1CC, PPP2CB, PPP2R2A, PPP2R3A, PPP2R5C, PPP3CB, PPP3R1, PPP4R2, PPP6C, PPWD1, PRCP, PRELID3B, PREPL, PRIM1, PRIM2, PRIMPOL, PRKAA1, PRKAB2, PRKACB, PRKD3, PROSER1, PRP4K, PRPF39, PRRC1, PRRC2C, PRUNE2, PSMA2, PSMA3, PSMA4, PSMA6, PSMC6, PSMD1, PSMD10, PSMD12, PSME4, PTAR1, PTBP2, PTBP3, PTCD2, PTDSS1, PTEN, PTGS2, PTP4A1, PTPN12, PTPN22, PTPRB, PTPRC, PTPRK, PTPRO, PTS, PUM2, PURA, PUS10, PUS3, PUS7, PWP1, PYHIN1, PYROXD1, QRSL1, QSER1, QTMAN, R3HCC1L, R3HDM1, RAB11A, RAB14, RAB18, RAB1A, RAB21, RAB27B, RAB2B, RAB30, RAB31, RAB8B, RABGAP1L, RABGGTB, RABL3, RAD21, RAD54B, RALGPS2, RANBP2, RANBP6, RAP1A, RAP1B, RAP1GDS1, RAPGEF6, RARB, RARS1, RASA2, RASGEF1B, RASSF2, RAVER2, RB1, RBBP4, RBBP8, RBL1, RBL2, RBM12B, RBM25, RBM26, RBM27, RBM39, RBM41, RBM48, RBM4B, RBM7, RBMX, RBPJ, RBSN, RC3H1, RC3H2, RCHY1, RCOR3, RECK, REEP3, REL, RESF1, REST, RFC1, RFC3, RFESD, RFX7, RGPD1, RGPD2, RGPD3, RGPD4, RGPD5, RGPD6, RGPD8, RGS17, RGS18, RGS2, RHAG, RHBDD1, RICTOR, RIGI, RIMOC1, RIOK2, RIOK3, RLIM, RMP64, RNASE2, RNASE6, RNF13, RNF139, RNF141, RNF146, RNF175, RNF2, RNF38, RNF6, RNFT1, RORA, RPAP3, RPE, RPF1, RPF2, RPGRIP1L, RPL14, RPL22L1, RPL23A, RPL30, RPL32, RPL35A, RPL39, RPP30, RPRD2, RPS11, RPS13, RPS18, RPS3A, RPS6KA3, RPS6KB1, RPS6KC1, RRAGC, RRN3, RRP15, RSRC1, RSRC2, RTKN2, RTRAF, RTTN, RYBP, S100A12, S100PBP, SACM1L, SAMD12, SAMD3, SAMD8, SAMD9, SAMD9L, SAMTOR, SANBR, SASS6, SAXO6, SBNO1, SBSPON, SC5D, SCAF11, SCAF8, SCAI, SCAMP1, SCFD1, SCN9A, SCOC, SCRN3, SCYL2, SDAD1, SDCBP, SDHAF3, SEC22A, SEC22B, SEC23A, SEC23IP, SEC24B, SEC61A2, SEC61G, SEC62, SEC63, SECISBP2L, SEL1L, SELENOI, SENP7, SENP8, SEPSECS, SEPTIN7, SERAC1, SERINC1, SERINC3, SESN3, SETX, SF3B1, SFT2D2, SGCB, SGK3, SGO1, SGO2, SGTB, SH2D1A, SH3BGRL2, SH3GLB1, SHLD3, SHOC1, SHOC2, SIKE1, SKA2, SKA3, SKAP2, SKIC3, SKIL, SKP1, SLAMF6, SLC10A7, SLC15A2, SLC16A4, SLC16A6, SLC16A7, SLC25A30, SLC25A36, SLC25A40, SLC26A2, SLC30A5, SLC30A6, SLC30A7, SLC35A1, SLC35A5, SLC35D1, SLC36A4, SLC38A1, SLC38A2, SLC38A9, SLC4A10, SLC4A7, SLC5A3, SLC60A1, SLC7A11, SLC8A1, SLF1, SLFN12, SLFN12L, SLFN5, SLITRK4, SLU7, SMAD2, SMAD4, SMAD5, SMARCA5, SMARCAD1, SMARCE1, SMC2, SMC3, SMC6, SMG1, SMIM15, SMIM30, SMN1, SMN2, SMNDC1, SNAP23, SNRK, SNRNP27, SNRNP48, SNRPB2, SNRPE, SNX13, SNX24, SNX3, SNX4, SOAT1, SOCS4, SORCS3, SOX5, SP1, SP100, SP3, SP4, SPA17, SPART, SPATA6, SPCS2, SPCS3, SPDL1, SPEF2, SPICE1, SPIN1, SPOPL, SPX, SQLE, SREK1, SREK1IP1, SRFBP1, SRP72, SRP9, SRPK1, SRRM1, SRSF1, SRSF10, SRSF11, SS18, SSB, SSH2, SSR1, SSR3, SSX2IP, ST7, ST8SIA4, STAG1, STAG2, STAM2, STAP1, STARD4, STAU2, STEAP4, STIL, STK17B, STK26, STK38L, STMP1, STRADB, STRBP, STRN, STT3A, STT3B, STX12, STX17, STX19, STX7, STXBP3, STXBP5, STYX, SUCNR1, SUGT1, SULT1B1, SUMO1, SUPT16H, SUPT20H, SUPT3H, SUV39H2, SVIP, SWAP70, SWT1, SYCP2, SYNCRIP, SYNJ1, SYNJ2BP, SYPL1, TAB2, TAB3, TAF13, TAF1A, TAF1B, TAF1D, TAF2, TAF9B, TANK, TAOK1, TARP, TAS2R13, TAS2R14, TAS2R19, TAS2R20, TAS2R30, TAS2R31, TAS2R4, TAS2R43, TAS2R46, TAS2R50, TATDN1, TAX1BP1, TBC1D19, TBC1D23, TBC1D31, TBC1D32, TBC1D5, TBC1D8B, TBCA, TBCCD1, TBCEL, TBK1, TBL1XR1, TBPL1, TC2N, TCEA1, TCF12, TCP1, TEFM, TES, TET2, TEX9, TFAM, TFB1M, TFEC, TFG, TFPI, TFRC, TGDS, TGFBR1, TGS1, THAP12, THAP2, THAP9, THEMIS, THNSL1, THOC1, THOC2, THOC7, THUMPD1, TIA1, TIAL1, TICAM2, TIGAR, TIMM17A, TIMM23, TIMM9, TIPIN, TIPRL, TLCD4, TLR1, TLR10, TLR2, TLR4, TLR7, TLR8, TM9SF2, TM9SF3, TMA16, TMBIM6, TMCO1, TMED10, TMED5, TMEM106B, TMEM123, TMEM126A, TMEM128, TMEM154, TMEM156, TMEM161B, TMEM167A, TMEM167B, TMEM168, TMEM169, TMEM182, TMEM209, TMEM267, TMEM50A, TMEM50B, TMEM67, TMEM68, TMEM69, TMEM71, TMLHE, TMOD2, TMOD3, TMX1, TMX3, TNFAIP8, TNFRSF17, TNFSF8, TNIP3, TNPO1, TOP2A, TOP2B, TOPBP1, TP53INP1, TPD52, TPH1, TPK1, TPP2, TPT1, TRA2A, TRAK2, TRAM1, TRAPPC11, TRAPPC13, TRAPPC6B, TRAT1, TRDMT1, TRIM13, TRIM37, TRIM59, TRIM61, TRIP12, TRIQK, TRMT13, TRMT5, TRPC5, TRPM7, TSGA10, TSLIG1, TSLIG2, TSLIG3B, TSN, TSNAX, TSPAN2, TSR1, TTC14, TTC17, TTC21B, TTC3, TTC33, TTC8, TTC9C, TTLL7, TTN, TUBD1, TUT4, TUT7, TWF1, TWSG1, TXK, TXNDC9, TXNIP, TYW5, U2SURP, UBA2, UBA3, UBA6, UBE2B, UBE2J1, UBE2K, UBE2W, UBE4A, UBR1, UBXN2B, UBXN7, UBXN8, UCHL3, UEVLD, UFL1, UFM1, UGGT2, UGT2B11, UGT8, UPF2, UPF3B, UQCRB, USO1, USP12, USP14, USP15, USP28, USP34, USP37, USP46, USP53, USP6, USP8, UTP11, UTP20, UTS2, VAMP4, VAMP7, VASH2, VBP1, VEPH1, VEZT, VIRMA, VMA21, VNN1, VNN2, VPS13A, VPS13B, VPS13C, VPS26A, VPS29, VPS35, VPS50, VPS8, VSNL1, VTA1, WAPL, WASHC4, WDHD1, WDR11, WDR19, WDR36, WDR44, WDR48, WDR49, WDR75, WNK3, WRN, XNDC1N, XPO1, XPO4, XPR1, XRCC4, XRCC5, XRN1, XRN2, YBX1, YIPF5, YIPF6, YME1L1, YOD1, YTHDF2, YTHDF3, YWHAB, YWHAE, YWHAZ, ZBTB1, ZBTB11, ZBTB24, ZBTB26, ZBTB33, ZBTB37, ZBTB41, ZBTB43, ZBTB6, ZC2HC1A, ZC3H11A, ZC3H11B, ZC3H11C, ZC3H12C, ZC3H6, ZC3H7A, ZC3H8, ZCCHC10, ZCCHC7, ZDBF2, ZDHHC13, ZDHHC17, ZDHHC21, ZFAND1, ZFP14, ZFP3, ZFP62, ZFR, ZFX, ZFYVE16, ZGRF1, ZHX1, ZHX1-C8orf76, ZKSCAN8, ZMPSTE24, ZMYM1, ZMYM2, ZMYM4, ZMYM6, ZNF117, ZNF121, ZNF141, ZNF146, ZNF148, ZNF207, ZNF208, ZNF22, ZNF233, ZNF24, ZNF25, ZNF260, ZNF273, ZNF277, ZNF280B, ZNF280D, ZNF281, ZNF283, ZNF292, ZNF300, ZNF326, ZNF33B, ZNF347, ZNF420, ZNF432, ZNF441, ZNF442, ZNF443, ZNF449, ZNF451, ZNF480, ZNF483, ZNF484, ZNF501, ZNF502, ZNF507, ZNF518B, ZNF525, ZNF528, ZNF529, ZNF546, ZNF566, ZNF567, ZNF569, ZNF571, ZNF572, ZNF573, ZNF585B, ZNF597, ZNF605, ZNF613, ZNF625, ZNF638, ZNF644, ZNF649, ZNF652, ZNF654, ZNF678, ZNF680, ZNF681, ZNF682, ZNF684, ZNF700, ZNF709, ZNF717, ZNF721, ZNF761, ZNF770, ZNF780A, ZNF780B, ZNF808, ZNF81, ZNF816-ZNF321P, ZNF829, ZNF845, ZNF85, ZNF860, ZNF891, ZNF91, ZNF92, ZNF93, ZNG1A, ZNHIT6, ZRANB2, ZUP1, ZWILCH, ZZZ3
Column: 12967_2024_5876_MOESM7_ESM.xlsx-hsa-miR-6767-3p-Unnamed_11; 12967_2024_5876_MOESM7_ESM.xlsx-hsa-miR-6739-3p-Unnamed_11; 12967_2024_5876_MOESM7_ESM.xlsx-hsa-miR-4772-3p-Unnamed_11; 12967_2024_5876_MOESM7_ESM.xlsx-hsa-miR-4639-3p-Unnamed_10

Genes (10): CRLF3, DYRK2, HNRNPH2, KLHL24, MEF2A, PPP2R5C, SDCBP, SESN3, SLC35D1, ZC3H12C
Column: 12967_2024_5876_MOESM7_ESM.xlsx-hsa-miR-6767-3p-Unnamed_14

Paper: PMC11577717 (part 6 of 12)
